Paper: PMC13747305
Source: Rummagene, which extracts columns of genes from supplementary tables. Genes are given as human symbols even where the study used another organism, and not in the table's order.

Column: Supplementaryfile1.docx-0-Gene
Genes (7): BUD23, RNMT, METTL1, EIF4E, WDR4, TRMT112, RAB27A
